Source: Rummagene, which extracts columns of genes from supplementary tables. Genes are given as human symbols even where the study used another organism, and not in the table's order.

Genes (5): DYNC2LI1, DYNC2H1, DYNLRB1, DYNC2I2, DYNLT1
Column: v1.xml-Table_1-Unnamed_5

Paper: PMC4433774
